Paper: PMC11646222
Gene lists read by software from the paper's tables and supplementary files (Rummagene). Names were converted to human gene symbols, whatever the organism studied; row order is not kept.

Column: 432_2024_Article_6034.nxml-Table_1-Gene
Genes (15): CCL13, CCR4, E2F1, GATA3, GTF3A, IFNA1, IKBKB, MCM4, MMP14, PKM, STAT1, STAT3, STAT6, VEGFA, VEGFC

Column: 432_2024_6034_MOESM1_ESM.docx-0-Genes; 432_2024_6034_MOESM2_ESM.docx-0-Genes; 432_2024_6034_MOESM3_ESM.docx-0-Genes
Genes (20): ABCF1, CCL13, CCR4, E2F1, GATA3, GTF3A, GUSB, HPRT1, IFNA1, IKBKB, LDHA, MCM4, MMP14, PKM, POLR1B, STAT1, STAT3, STAT6, VEGFA, VEGFC

Column: 432_2024_6034_MOESM6_ESM.docx-0-genes
Genes (42): ANAPC4, ANKRD17, ARID2, ASPM, ATM, C2CD3, CCNE2, CCNF, CDC6, CENPL, COL11A1, COL15A1, COL6A1, COL6A3, CRLF3, DBF4, DONSON, DYNC1H1, EGFR, ERCC2, FBN1, HLA-G, INHBA, LAMA3, LAMA5, MAP1S, MRE11, MSH2, MXRA5, NAT10, NIPBL, NPAT, ORC1, SMARCA2, SMC4, SVIL, TLK1, TP53, TP53BP1, TTK, TUBGCP5, UBR2
